Source: Rummagene, which extracts columns of genes from supplementary tables. Genes are given as human symbols even where the study used another organism, and not in the table's order.

Genes (10): MPC2, DPYSL3, PPP3R1, SLC17A1, KRIT1, AURKC, CETN1, DPYSL2, NDUFAB1, CETN2
Column: 41467_2019_12936_MOESM8_ESM.xlsx-PyUOS-Protein-Protein
Caption: robust among higher-abundance proteins55. Based upon this analysis, we identified 30 UOS proteins and 11**4**  Supplementary Data 4

Genes (469): RPS19, FH, LSM7, FLVCR2, TRAPPC3, KRT1, NPLOC4, SEC13, SOD2, BUD31, ERCC3, DDX60, GARS1, EIF3D, HMGB1, TSR1, PABPC1, SMC1A, HAT1, SLC17A1, EIF3K, CCT5, SENP3, PREB, PRPF6, KDELR1, UBA2, YRDC, CETN1, RPS18, NSF, MSH6, ELF1, GGPS1, NMD3, WIPI1, AGXT, SUPT4H1, PSMC2, KRIT1, TRMT61A, UFD1, SF3A3, WDR36, TRAP, OLA1, CIAO3, EIF3I, PRPF3, EMC2, EIF4A3, SRP14, CELF2, TGFBRAP1, TRAPPC2L, DPH7, ERH, EXOSC3, PDF, EXOSC4, SF3B4, CPSF3, FEN1, EIF3L, VPS26A, USP13, UBE4B, SNRPD2, COG6, RAB6A, RPL32, CCT3, SUPT5H, FCF1, AURKC, EIF4G1, DDI1, LSM6, NNT, PRL, EXOSC7, GLRX, POLR2I, PIGO, BNIP1, ZNF335, NOP56, NMT1, DKC1, UROD, TMEM43, TIMM23, TARS1, EIF3G, ALDOB, DNAJC5, RPS11, SNRNP200, DUSP12, PRPF31, EIF3C, TAMALIN, EDF1, SNRPD1, CCT6A, PEPC, RPS9, PWP1, SMC6, EXOSC1, GMDS, SRCAP, MYL12B, MAS1, MPC2, NOP58, DBR1, GPAA1, COASY, RRP8, SF3A1, SRP68, NTF4, SRPK2, DNAJC19, LRR1, TRAF3IP2, ZDHHC3, SNU13, DDX23, SSB, TRAPPC4, TGFBR2, PGM2, RPA1, NAB2, KRR1, SNRPB2, UQCRB, DHX38, RPS12, AQR, PTH2, PPAT, UQCRH, DPM1, NIP7, HSP90B1, HMGB2, PRPF19, DNM2, SPC25, GAPDH, CUL1, TRA2B, ADA2, RPN2, TIMM17A, YIF1A, RANBP1, GRWD1, PPP3R1, RBM25, KAT2A, LSG1, CNOT2, PDX1, CCT7, PSMD14, RFC2, EIF3A, POLR2G, SETD7, DDX41, APEH, DDX39B, RFC3, GCG, RPLP1, TOMM22, RPL3, CPO, RAB2A, RPL27, CNOT9, NOP2, CYTH1, CNOT4, CNOT1, EIF3M, VPS4A, HDAC1, MIF, MORN1, RPA3, PSMC5, ROMO1, CIAO1, URM1, POFUT2, RPS4X, RPS27, CCR4, XAB2, LSM2, RBM22, SEC24B, CELF1, EMC6, RTN1, SNRPF, ADA, DPYSL2, RPS24, AHSA1, PRMT1, RBX1, POLR2F, DIS3, PSMC4, RAB18, PNP, TSN, PES1, TKT, UTP4, PNKP, HMGB3, EIF5A, THOC2, PCK2, POLR2J, DHX15, DDX1, EFTUD2, ABCG2, PEBP1, EIF3B, CTU1, VPS35, TPRKB, CWC22, USP14, NDC80, MBOAT2, SNRPD3, LSM3, CDIPT, CETN2, POLR2H, FLNA, PRPF4, PIKFYVE, EMC4, ADSS2, RPL35, LSM4, PRPF18, COG2, GFM2, DBT, VIT, CCT8, NUBP1, RPL34, PTGES3, EXOSC10, NUTF2, DHODH, CRMP1, TPT1, SRP72, SNRNP40, DGAT1, RPL37, SF3B3, SF3B1, MT-CO2, COQ5, DDX19B, HAS1, U2AF1, APP, METAP2, ZDHHC2, RPS15, RACK1, NDUFAB1, LCMT2, EIF3E, DPH6, PSMD3, SNRPE, GLS, DHX36, PRPF8, CCL19, HSPD1, USP39, ROM1, TMEM171, CETN3, LSM1, CYP19A1, SEC61B, RER1, TIMM44, PPA1, RPS2, SMARCA1, LYRM4, ATPAF1, RPL23, RCL1, PLAA, TBL3, RPL38, HDAC2, PEX19, UPF1, DNA2, UCHL3, CHD1, TOP2A, RPS10, UMPS, IMP4, SRPRB, EMC3, CIAPIN1, HSPA1A, ZDHHC5, UBE2I, PPOX, ATG3, SMPD2, SDHD, RPL31, BRI3, SRP54, HCCS, PALM, SEPSECS, ABCE1, ADSL, CHMP2A, RFC1, CYP24A1, GK, CLK3, CCT2, POLR2A, DMC1, VPS29, WDR12, SEC61A1, COX6B1, SMC3, PCSK2, SEC63, PSD, DPH5, MT-CO3, SF3B2, U2AF2, SNRPA, SRP9, SRSF12, VPS45, CARM1, RPL21, WDR3, RPL36, AMT, EMC1, AK1, DPYSL3, SLC35A2, ISYNA1, PRKG1, SEC24A, EIF3F, H2BC21, POLR2E, TCP1, COX5B, BCKDHA, RPS21, POLR2C, PROK2, DHX9, MDM2, NCBP2, HPRT1, MDH2, OSBPL2, ANXA2, POMP, AP1M1, DPYSL4, PIK3R4, PAIP1, GMPS, NAPRT, PPEF1, DDX51, ZNF2, ABCB4, PIGK, ZDHHC7, EIF5, RFC4, PLP1, PTPA, TRMT1, REEP5, PARK7, RPS26, BDP1, PRMT5, CCT4, CSE1L, SRSF4, CWC15, POLR2B, UTP11, VPS11, MCAT, PWP2, CCL4, TRAPPC8, HM13, GAR1, DDX5, SRP19, BOP1, UBE2N, RRP9, SMC5, UQCR10, CS, HSPE1, SF3B6, BTF3, TIMM9, PGM1, RTCB, PDXK, RPL4, POLR1C, SNRPG, DLC1, ZNG1A, ARF1, RPS3A, BCKDHB, PPP4C, GBP2, TRAPPC2, RBM8A, ABCB5, SKP1, RPN1, TOMM40, TCF25, TSR3, GLUD1, TP53RK, RFC5
Column: 41467_2019_12936_MOESM5_ESM.xlsx-Py_proteomics-Protein
Caption: salivary glands5,6, we assessed both the oocyst sporozoite and salivary gland sporozoite transcriptomes (Fig. **1**)  Supplementary Data 1

Paper: PMC6823429
